Gene lists read by software from the paper's tables and supplementary files (Rummagene). Names were converted to human gene symbols, whatever the organism studied; row order is not kept.

Genes (22): ATP1A2 BCL2 COL1A1 COL3A1 COL4A2 ELN FLT4 FTO FYN KLF2 LAMA4 MAML2 MMP2 MMP9 NID1 PIP5K1B PRKCB RYR2 TGFBR2 TIMP2 TJP1 VSIG10L
Column: DataSheet1.docx-1-Gene
Caption: Click here for additional data file

Paper: PMC9513229
